Paper: PMC11704021
Source: Rummagene, which extracts columns of genes from supplementary tables. Genes are given as human symbols even where the study used another organism, and not in the table's order.

Column: 41598_2024_Article_84564.nxml-Table_2-Ensembl_gene_ID; 41598_2024_Article_84564.nxml-Table_2-Gene_name
Genes (18): NBPF12, STMN1, FJX1, EIF4A1, SLC30A7, KLF12, NOG, LUM, ZNF282, ZNF564, ARPC2, PLP1, RNASEH2B, LMBRD2, TERF2IP, RALA, WAC, LMNA

Column: 41598_2024_Article_84564.nxml-Table_3-Unnamed_4; 41598_2024_Article_84564.nxml-Table_3-mRNA
Genes (20): SEMA3E, ASIC4, PHACTR3, TNFSF15, DLL1, FXYD6, FMOD, ACER2, COL5A2, RNF112, SLC22A8, TNFSF4, CHD5, BARX1, COL3A1, ETNK2, C10orf62, MMP3, TRPV6, MPL

Column: 41598_2024_Article_84564.nxml-Table_4-Ensembl_gene_ID; 41598_2024_Article_84564.nxml-Table_4-Gene_name
Genes (14): SLC46A3, ACADSB, RRM2, OGFRL1, RUMY2, TUSC1, GLIPR1, PLP1, ERBB3, SNAPC2, BSN, OR51M1, ANK3, TNFSF15
